Gene lists read by software from the paper's tables and supplementary files (Rummagene). Names were converted to human gene symbols, whatever the organism studied; row order is not kept.

Genes (6): ACKR2, CENPX, DIO2, DIO3, MAB21L3, UBA7
Column: jmd-19066.nxml--Domain
Caption: = 27 and very severe in 17.1% (n = 13) of patients with PSP (**Table 2**)  Prevalence and severity scores of NMSs in patients with PSP, PSP-RS, and PSP-PPrevalence (%)D1D2D3D4D5D6D7D8D9

Paper: PMC7280946
